Source: Rummagene, which extracts columns of genes from supplementary tables. Genes are given as human symbols even where the study used another organism, and not in the table's order.

Genes (5): C2 C3 C4A C5 C6
Column: pmed.1004026.s002.docx-4-Section_C_Lifestyle_modification_for_control_of_hypertension_and_global_cardiovascular_risk
Caption: Supplementary Appendix: S1 Protocol S1 Statistical Analysis Plan.Section S1: Research Contributions. Section S2: Nurse telephone follow-up checklist. Section S3: Physician Management Checklist. Section S4: Summary of intervention training. Section S5: Antihypertensive treatment algorithm. Section S6: Statistical methods for sensitivity for systolic blood pressure (BP). Section S7: Program delivery cost estimation—methods, assumptions, and data sources. Section S8: Tables A to G. Section S9. References.(DOCX)  Click here for additional data file

Paper: PMC9239484
